Paper: PMC12101432
Source: Rummagene, which extracts columns of genes from supplementary tables. Genes are given as human symbols even where the study used another organism, and not in the table's order.

Column: medsci-13-00048.nxml-Table_2-Surface_Marker
Genes (8): CX3CR1 CCR7 CD69 CD28 CD27 CXCR3 S1PR1 ITGA1
